Paper: PMC8514848
Source: Rummagene, which extracts columns of genes from supplementary tables. Genes are given as human symbols even where the study used another organism, and not in the table's order.

Column: main.nxml--Diseases
Caption: (CFC), capillary malformation-arteriovenous malformation syndrome (CM-AVM) and autosomal dominant intellectual disability type 5 [4] [**Table 1**]  Germline mutations in RASopathies and associated somatic diseasesNF1PTPN11GEFGTPaseScaffoldingE3 ubiquitin ligaseKinaseRAF1PhosphataseHRASKRASSPRED1RASA1SYNGAP1
Genes (9): BRAF CBL KRAS MAP2K1 MAP2K2 NRAS PTPN11 SHOC2 SOS1

Column: main.nxml--Mutated_genes
Genes (8): HRAS KRAS NF1 PTPN11 RAF1 RASA1 SPRED1 SYNGAP1
